Paper: PMC9411925
Source: Rummagene, which extracts columns of genes from supplementary tables. Genes are given as human symbols even where the study used another organism, and not in the table's order.

Column: OMCL2022-4081380.nxml--Gene_symbol
Caption: (TXNRD) 1 and 3, and CAT genes are downregulated in CEBPD stable knockdown clone (**Table 1**)  CEBPD-regulated redox homeostasis-related genesNFE2L2GPX6CATGPX7GPX3GPX8TXNRD3GSRTXNRD1GPX4SOD1GPX1SOD2GPX2TXNRD2GPX5
Genes (16): CAT, GPX1, GPX2, GPX3, GPX4, GPX5, GPX6, GPX7, GPX8, GSR, NFE2L2, SOD1, SOD2, TXNRD1, TXNRD2, TXNRD3
